Paper: PMC11625334
Source: Rummagene, which extracts columns of genes from supplementary tables. Genes are given as human symbols even where the study used another organism, and not in the table's order.

Column: main.nxml-Table_1-Putative_target_gene
Genes (21): SLC49A3, UBA7, CAST, RBM6, EIF3CL, TNFRSF1A, ZMIZ1, PPP2R3C, SGF29, DGKQ, ERAP1, IDUA, IKZF1, TUFM, APEH, TMEM116, ENTR1, NPIPB8, UBE2L3, STX4, B3GNT2

Column: mmc1.pdf-0-Unnamed_0; mmc1.pdf-1-Unnamed_0; mmc3.pdf-9-Unnamed_0; mmc3.pdf-10-Unnamed_0
Genes (31): SH2B3, FCGR2A, CMC1, TYK2, TNFRSF1A, RUNX3, CTLA4, LY9, ZNF365, SIRAL2, TNFSF8, CDKAL1, ITGAL, PRKCQ, CCR5, CD244, RORC, ERAP1, IL6R, PTPN2, ANTXR2, CXCR2, GPR65, UBE2L3, NPEPPS, ICAM2, CD28, IRF5, DNMT3A, TNFAIP3, NOTCH1
